Paper: PMC13644261
Gene lists read by software from the paper's tables and supplementary files (Rummagene). Names were converted to human gene symbols, whatever the organism studied; row order is not kept.

Column: 13287_2026_5176_MOESM8_ESM.xlsx-Sheet1-Unnamed_1
Genes (27): ATF3 BAX BBC3 BCL6 BTG2 CDKN1A DDB2 E2F7 FAS FGF2 FOSL1 GDF15 HNF1A JUND KDM4B KLF10 MDM2 MMP2 MYOG NR0B2 NR1I2 SRF TNFRSF10A TNFRSF10B TRIM22 TYMS ZBTB16

Column: 13287_2026_5176_MOESM9_ESM.xlsx-Sheet1-Supplementary_Table_5_Comparative_list_of_DEGs_before_and_after_doxorubicin_treatment_in_four_p53_mutants_in_the_AMO_group
Genes (87): ABO ACADL ACTL7B ADTRP AGBL4 AIRE AKR1C2 ALOXE3 APOA2 ARMH1 ASAH2B C1orf87 C5orf63 CABS1 CALR3 CATSPERB CATSPERE CAVIN2 CC2D2B CCDC169-SOHLH2 CCDC178 CFAP298-TCP10L CLEC7A COMMD3-BMI1 CTAGE1 DAW1 DEFB115 DRD5 DRGX ENDOU FCGR2B FGR GZMM HBE1 HRH1 IL37 LIPH LRRC37A LRRC69 LYVE1 LYZL4 MOGAT1 MYL11 NPIPB2 NPIPB5 NPIPB9 NR0B1 NUTM2F OR2AK2 OR2L5 OR2V2 OR51I1 OR52E8 OR9K2 OVCH1 P4HA3 PDZRN4 PHOX2B PLA2G4B PLGLB2 POU4F3 PRKG2 PRSS1 PRSS50 PTH1R RASGRP3 RBM11 RBM44 RNF212B SAXO5 SLC11A1 SLC35G6 SLC9C1 SMIM22 SPATA45 SPHKAP SYCE3 TAS2R9 TSPAN16 TSSK4 TTC24 UGT1A6 UGT1A7 VCX WNT3 XIRP2 ZSCAN5B

Column: 13287_2026_5176_MOESM9_ESM.xlsx-Sheet1-Unnamed_1
Genes (93): ABCA10 ACTRT1 ADH4 ANKFN1 ART3 C11orf96 C4A CABP4 CASR CATSPERD CATSPERG CCDC13 CCL3L3 CD300LG CDC20B CFAP54 CLDND2 CLEC2A CORIN CRYGC CST5 CXCR2 DIPK2B DLX2 DNAJC5G EPGN ERICH6 FAM170A FDXR FETUB FRMPD2 FYB2 GCKR GIP GLOD5 GPR148 GPR17 GRK7 GSTA1 H2BW2 HORMAD1 IFNE IGFL3 IKBIP INPP5D KRT72 KRTAP12-2 KYNU LBX1 LHX3 LOC102724197 LRRC25 LYG2 MDM2 MESP1 MIA MINAR2 MMRN1 MT1A OOEP OR2I1 OR52B2 PABPC1L2B PHKG1 PINX1 PKDREJ PLD4 PRPS1L1 RAD9B RTP1 SACK1C SCO2 SESN2 SLC2A5 SLC40A1 SLFNL1 SPEM1 SSTR4 STOML3 SYNPR TACR2 TAFA1 TAL2 TDO2 TEX13D TKTL1 TLX3 TMEM190 TMPRSS11F TPO TYRP1 UGT1A1 ZNF683

Column: 13287_2026_5176_MOESM9_ESM.xlsx-Sheet1-Unnamed_4
Genes (14): ADRB2 AGTR1 CD96 FAM220A GJD2 KRTAP12-1 MYPN PODN SLCO6A1 SNAI2 SPRR1B TNFRSF10D TRIM39-RPP21 XKR3

Column: 13287_2026_5176_MOESM9_ESM.xlsx-Sheet1-Unnamed_5
Genes (6): BIRC7 C2CD4B NCF4 OC90 OR52E6 OR52N1

Column: 13287_2026_5176_MOESM9_ESM.xlsx-Sheet1-Unnamed_7
Genes (9): BRDT BTG4 ECE2 GADD45A GDNF H2AC19 OVCH2 TMEM31 TNFSF9

Column: 13287_2026_5176_MOESM9_ESM.xlsx-Sheet1-Unnamed_8
Genes (53): ACTA2 ANKRD33 AREG BORCS8-MEF2B C1QL3 CDHR5 CELF6 CSGALNACT1 DSG3 EGR1 EPS8L2 FAM221B FBXO6 FXYD3 GAL3ST4 GASK1B GRIP2 HSPA6 HTRA4 IFITM10 ILDR2 INKA2 KCNS2 KITLG KLHL34 KRTAP10-2 KRTAP10-7 LACC1 LNX1 LY75-CD302 MUC17 MYBPHL NTSR2 OR52K1 OR5P2 PLIN4 PLPP4 PLXDC1 PRAP1 SAMD5 SCIN SIGLEC14 SMIM38 SMIM5 STRC TAS1R1 TCEA3 TMEM40 TNFRSF14 TREM2 TRIM67 TSPAN11 UCP1

Column: 13287_2026_5176_MOESM9_ESM.xlsx-Sheet1-Unnamed_9
Genes (26): ADIRF AHRR APOBEC2 AVP C9orf152 CALHM1 COL20A1 CTXND1 FOSB GALNTL6 GPR150 HHATL IGFN1 KRT17 LOC102723475 OSR1 PDGFB PRTN3 RSPH10B STX11 TBX21 TTC6 UPB1 UTS2R VWA5B2 WNT4

Column: 13287_2026_5176_MOESM9_ESM.xlsx-Sheet1-Unnamed_10
Genes (5): DNAI3 F5 GPR87 NECTIN4 SESN1

Column: 13287_2026_5176_MOESM9_ESM.xlsx-Sheet1-Unnamed_11
Genes (19): ALDH1A3 ANKRD65 CHADL DIO3 EGR3 ETV7 FOXS1 HES2 IER5L IP6K3 KANK3 KRTAP10-3 LCE1E LYNX1-SLURP2 PLK3 POLH SUSD6 URGCP-MRPS24 ZSCAN4

Column: 13287_2026_5176_MOESM9_ESM.xlsx-Sheet1-Unnamed_13
Genes (14): ABCA12 AQP6 CFAP92 CYSRT1 DSCAML1 EGR4 FOXI3 IL22RA1 KRTAP10-6 SERPINE1 SYNE3 TNFRSF10A TPRX1 ZMAT3

Column: 13287_2026_5176_MOESM9_ESM.xlsx-Sheet1-Unnamed_14
Genes (26): ALKAL1 BBC3 BTG2 CCDC60 CDKN1A CRACDL DRAM1 EDA2R FAS FOSL1 GDF15 GRHL3 INSM2 LIF NHLH2 NTN4 PHLDA3 PLK2 PRDM1 SLC52A1 SPATA18 SPMIP9 TNFRSF10B TNFRSF10C TP53INP1 ZNF750
